Paper: PMC12650549
Gene lists read by software from the paper's tables and supplementary files (Rummagene). Names were converted to human gene symbols, whatever the organism studied; row order is not kept.

Column: bioengineering-12-01223.nxml-Table_2-Unnamed_0
Genes (10): ALDH1A3, CFH, CLDN7, HSD17B12, PCSK1, PLIN3, RIPK2, SH2D4A, SMAD3, TGFBI

Column: bioengineering-12-01223.nxml-Table_3-Unnamed_0
Genes (10): ALDH1A3, C1S, CLDN7, DNAAF5, HSD17B12, LUM, NNMT, PCSK1, PPIC, THY1

Column: bioengineering-12-01223.nxml-Table_4-Unnamed_0
Genes (10): CAMK2N1, CDH6, CLDN7, GAMT, HIP1, HYOU1, INHBB, PCSK1, PMM1, ZNF148

Column: bioengineering-12-01223.nxml-Table_5-Unnamed_0
Genes (10): AARS1, CALCOCO2, CYP27A1, KRT7, MRPL34, NCAPD2, RECQL4, RTCB, SAC3D1, YEATS4
